Paper: PMC13690059
Gene lists read by software from the paper's tables and supplementary files (Rummagene). Names were converted to human gene symbols, whatever the organism studied; row order is not kept.

Column: IMT2-9999-e70183-s001.xlsx-Table_S3-Unnamed_2; IMT2-5-e70183-s001.xlsx-Table_S3-Unnamed_2
Genes (381): MTA3, ACSM3, ATG9B, KLF6, RPEL1, REXO5, CCDC93, HLCS, GALNT13, DNTT, CACNA1S, MOG, PENK, GPAM, EPHA7, LARS1, CSMD1, PTPRM, TENM1, SH3RF2, SETD6, CADM2, MESP1, PARPBP, NDUFA9, INHBA, KCNJ3, ZNF385D, MAP4K5, UBN2, SEMA5A, SLC6A5, KCNA6, CMPK2, DPYSL3, ERBB4, TFEC, CCM2, HIF1AN, NF1, DOCK5, CH25H, STAT5A, RBM48, OMG, CSDE1, CARMIL1, PGR, IL18, NARS2, ASAP2, GRM5, NDUFV3, NKAIN2, DDX60, RUNDC3B, KCNB1, LRRC1, KLHL2, KIF21B, FAM217B, LYPLAL1, TTC7A, HS6ST3, MAN1A2, NAPG, MARCHF6, ASPNAT, NAV2, CCDC91, BMP5, CTNNA2, TLL1, MCAT, NKAPD1, CFAP20DC, CXXC4, GSTCD, SELENOF, ATF3, SEC31B, FBXO5, CDC42BPA, HS3ST5, CHST9, SH3YL1, NUP43, CBS, FBXO46, MPP4, AKAP6, RSAD2, PPM1E, NUBPL, ZFHX4, BEGAIN, RGS17, HPGD, PDE9A, SPG7, PRP4K, GLI3, RNGTT, RXYLT1, ST8SIA1, RASL11B, SHOC2, GRTP1, SPRED1, PIEZO2, ARPC1A, NHLRC2, THUMPD1, TEAD4, CDH4, MESP2, ARID1B, AP3S2, RPS6KA5, B4GALNT4, KCNH2, ESRRB, APBA2, EML4, POLR2F, KCNIP4, RTKN2, SLC25A37, WDR4, PTS, ROBO2, DCUN1D3, FAN1, UAP1L1, TMCC3, LMF1, CHRM4, ZNF710, EPB41L4B, CRIM1, ALPK1, MDK, GNRHR, BMPR2, LATS1, MSMO1, AK5, VASP, FLRT2, THBS2, ROBO1, ARHGEF5, NRAS, ZNF407, VWF, POC1A, KCNA1, PRMT1, PAX2, ARHGEF16, WT1, MICU2, SLC30A10, GRIK1, MAP2, MAPK8IP3, TOX, DDHD1, TUBB3, NWD2, ANK2, ZMYM2, RAC2, FBLN5, PDE3B, TC2N, TMPRSS7, SDHD, ANPEP, MPHOSPH10, FOXI1, VAV3, COL22A1, NKX3-1, CRAMP1, DLC1, IL1RAPL1, GAS7, IRAK1BP1, JAKMIP2, SLIT2, HERC3, ASIP, TMEM237, SCFD2, GDAP1L1, SPOCK1, TCF12, PTPRO, ZC2HC1A, FAR2, CYTH4, SLIT3, PTPRB, PPP1R3D, CACNA1B, POU6F2, CACNA2D1, SGPL1, TM4SF1, SALL1, LDAH, FITM2, CDH18, ENPEP, TCF25, MINDY3, SLC25A40, TLL2, SLC16A12, DIP2B, TAB1, PACRGL, EVI2A, NOBOX, DNAH5, MECOM, NACAD, ATP9B, HAAO, MARCKS, PCMT1, LUZP2, RBMS3, DAAM2, MC1R, DKK2, AMMECR1, CCDC102B, TRMT61A, CCNF, ARSJ, ARHGAP5, VPS35L, POLN, MYO16, TSHZ2, ARPC1B, PMCH, UNC80, PDE3A, CNOT1, FEZ2, VSTM2A, ABCB1, ANKRD11, AGTR1, PTPRS, TRIM37, SLTM, CAMK2D, ATPSCKMT, ISM1, IFIT5, HELT, TMED3, OPA3, COG5, CSTPP1, NDUFB8, ENTREP2, NOS3, ULK4, VRK3, AKT3, DCUN1D5, ZNF518A, ROPN1L, MGAT3, CNTN1, SOX10, CBL, LIPA, GPATCH2L, GIPR, U2AF1, EPHA1, GNAL, SIM2, PAG1, NRXN3, ANTXR1, FRMPD4, TTLL12, CHRM3, GRID1, ABCB5, RIOX1, PIGK, NALF2, ABCB8, POLR3B, RYR2, GALNTL6, SMAP1, LAMP1, CDH8, SYPL1, ZNF365, MTRF1L, DTNBP1, PRMT3, NELL1, GIMD1, GBP7, BCO2, ZNF704, LONRF1, AHCY, SCN1A, ADGRL3, TEX12, SCGN, DOCK2, NT5DC3, KCNMA1, SAPCD2, ALS2, KIF2B, DDX18, CCT5, SLC8A3, DGKZ, KIF6, ZFYVE9, AMBRA1, CEP83, WNT8B, LDB2, NRK, ZP4, FAM133B, CYP2C18, CDK15, MANSC4, CCNJ, LRFN2, NKX2-6, SMOC1, GALNT1, DPP10, MAML2, AFF2, TSNARE1, DGLUCY, LSAMP, VGLL4, CD9, PHIP, MEIS2, KHDRBS2, COBL, DYNC2H1, EGR1, TSPO, TMEM242, DEF8, HS2ST1, SAMD9L, ENTPD2, ACP1, JPT2, TIFA, SLC22A5, MEGF6, UBE2F, KHDRBS3, HMGA2, ANO3, AIMP1, FOXP2
